Source: Rummagene, which extracts columns of genes from supplementary tables. Genes are given as human symbols even where the study used another organism, and not in the table's order.

Genes (132): ZNF28, RFC4, CBX8, POLA2, DPT, LSM11, TMEM79, AIF1L, SPIRE2, CYP2A7, TDRKH, ANKRD52, TESC, STMN1, ZBTB40, ZNF514, INMT, DNASE1L3, CLTRN, DUSP28, UCK2, SYCE2, SRD5A2, DSTYK, EIF5A2, HAO2, KCND3, SPA17, PGBD1, PLGLB2, GREB1L, TRIM52, ENAH, YEATS2, HGFAC, KLHL17, TLE6, SNCG, DENND6B, CRACR2B, ZNF83, SEMA7A, ZNF836, RETREG1, TUT1, ZNF320, LRCOL1, CEP290, ZNF74, TAF1A, ASPG, AXIN2, CCSAP, ZNF506, P3H4, TMEM74B, SLC7A1, ASNS, TTC36, CEP89, GLI4, AADAT, ERV3-1, ZNF57, ZSCAN9, EMILIN2, ZNF432, CGREF1, MATCAP1, INCENP, CROCC, PGF, OIT3, GTF2IRD1, UBD, MFSD2A, PAQR5, THRSP, DBN1, ZSCAN2, CYP39A1, TPX2, RAVER2, ATP6V1E2, GCGR, MRPL53, GAL3ST1, NSD2, TMEM169, PORCN, CKAP2, CCDC191, TMED3, PYCR1, LIN37, ARG2, ZNF792, PROSER3, DBF4, MOGAT2, UROC1, ATAT1, TRIM11, FBXL19, AP1M2, C7, FIRRM, SLC16A3, HSD17B13, STEAP4, DCN, TMEM237, ZNF785, ZNF7, FUT1, SH3RF3, CHAF1A, SPNS1, HLA-DOB, NEURL3, ZNF213, CHKB, TMEM198, TTC13, SLC25A47, PDGFRA, SUPT3H, CD163L1, SHLD1, GBA3, FAM228B, NGFR
Column: ijbsv18p0261s5.xlsx-Sheet1-SYMBOL
Caption: Supplementary file 5  Click here for additional data file

Genes (7): ARG2, TMEM237, DBF4, SLC16A3, ZNF836, TPX2, SPA17
Column: ijbsv18p0261.nxml--Lasso_Genes
Caption: used to determine the MVIRGs associated with the patients' clinical outcomes. A total of **1**  Seven MVIRGs were selected after LASSO regressionTPX2SPA17TMEM237DBF4ZNF836ARG2SLC16A3

Genes (10): ARG2, ZNF792, SPA17, ZNF785, TMEM237, TPX2, DBF4, ZNF836, SLC16A3, POLA2
Column: ijbsv18p0261s6.xlsx-Sheet_1-uni_cox_sig_genes
Caption: Supplementary file 6  Click here for additional data file

Paper: PMC8692135
